Paper: PMC12771824
Gene lists read by software from the paper's tables and supplementary files (Rummagene). Names were converted to human gene symbols, whatever the organism studied; row order is not kept.

Column: 12883_2025_4533_MOESM2_ESM.docx-3-ABCB6
Genes (28): MIOX STC1 KIF2A ANKZF1 TKTL1 GNE VEGFA B3GNT3 IER3 ALDH7A1 PYGB FUT8 CACNA1H PC GCLC DSC2 MDH2 CXCR4 PMM2 SAP30 ENO2 PGLS CLDN3 HMMR SLC25A13 NOL3 GPR87 CHPF2

Column: 12883_2025_4533_MOESM2_ESM.docx-3-ADORA2B
Genes (28): ERO1A STC2 SDC1 ALDH9A1 ME1 ARPP19 MPI SLC35A3 POLR3K G6PD CYB5A PYGL CHST1 ECD VLDLR LCT PDK3 B4GALT1 CLDN9 GNPDA1 CAPN5 NSDHL HOMER1 GFPT1 GUSB IGFBP3 TPBG PGM2

Column: 12883_2025_4533_MOESM2_ESM.docx-3-AGL
Genes (28): XYLT2 ME2 HS2ST1 IL13RA1 PPFIA4 GFUS NT5E MXI1 CHST12 GOT1 SLC37A4 ARTN QSOX1 EFNA3 CASP6 SDC2 B4GALT2 CLN6 DCN GAL3ST1 GYS1 STMN1 LDHA PHKA2 ALDOA TPI1 PFKFB1 EXT1

Column: 12883_2025_4533_MOESM2_ESM.docx-3-AGRN
Genes (28): HS6ST2 GOT2 DDIT4 AURKA RARS1 LDHC NANP CD44 TALDO1 GLCE IRS2 PKM CHST2 P4HA1 SDC3 PPIA GYS2 MED24 GALE COG2 SOD1 B4GALT4 TPST1 EXT2 EGFR PFKP ZNF292 ALDOB

Column: 12883_2025_4533_MOESM2_ESM.docx-3-AK3
Genes (27): TFF3 NASP FAM162A RBCK1 HAX1 PKP2 LHPP CDK1 HSPA5 MERTK ALG1 COL5A1 DEPDC1 ISG20 SOX9 EGLN3 B3GALT6 GPC1 GALK1 GLRX P4HA2 TXN SDHC CHST4 PPP2CB B4GALT7 PGAM1

Column: 12883_2025_4533_MOESM2_ESM.docx-3-AK4
Genes (27): PGAM2 SPAG4 COPB2 PAM CENPA ELF3 BIK GMPPA GPC3 UGP2 PLOD1 DLD FBP2 GALK2 HDLBP SLC16A3 IDH1 LHX9 NDST3 RPE CHST6 MET B3GAT1 PRPS1 ANG KDELR3 TGFA

Column: 12883_2025_4533_MOESM2_ESM.docx-3-AKR1A1
Genes (27): NDUFV3 MDH1 GPC4 ANGPTL4 BPNT1 FKBP4 CHPF DPYSL4 PLOD2 GAPDHS SRD5A3 PGK1 SLC25A10 PAXIP1 B3GAT3 RRAGD KIF20A CTH ENO1 PSMC4 HK2 CITED2 IDUA MIF TGFBI GMPPB VCAN
